Paper: PMC3834978
Source: Rummagene, which extracts columns of genes from supplementary tables. Genes are given as human symbols even where the study used another organism, and not in the table's order.

Column: CDI2013-509259.nxml--Unnamed_0
Caption: ME2, MMP7, NFATC4, and TGFB3 mRNA, and lower expression of CCL19 and TRADD mRNA (**Table 2**)  Significant differences between failed and survived grafts after chronic rejection (both CAMR and CTCMR). Only variables that reach statistical significance are listedsCr at Bx [µmol/L]eGFR at Bx [mL/s/1.73 m2]Proteinuria at Bx [g/day]CCL19CDC20CXCL6DIABLOGABRPKIAA0101ME2MMP7NFATC4TGFB3TRADD
Genes (11): CCL19 CDC20 CXCL6 DIABLO GABRP ME2 MMP7 NFATC4 PCLAF TGFB3 TRADD
